Paper: PMC10025425 (part 1 of 5)
Source: Rummagene, which extracts columns of genes from supplementary tables. Genes are given as human symbols even where the study used another organism, and not in the table's order.

Column: mmc2.xlsx-Table_S1-Table_S1_Details_of_index_protein_antibodies_that_have_been_evaluated_for_IP_Related_to_Figure_1
Caption: were unable to obtain antibodies to detect seven of the index proteins (Figure 1D; **Table S1**)  Table S1. Details of index protein antibodies that have been evaluated for IP, related to Figure 1
Genes (24): KDM6B, DYRK1A, ANKRD11, PTEN, POGZ, DSCAM, CTNNB1, FOXP1, KMT5B, GRIN2B, GIGYF1, SCN2A, ADNP, TLK2, ANK2, MED13L, SLC6A1, ASH1L, DEAF1, CHD8, ARID1B, CHD2, SYNGAP1, SHANK3

Column: mmc2.xlsx-Table_S1-Unnamed_1
Caption: were unable to obtain antibodies to detect seven of the index proteins (Figure 1D; **Table S1**)  Table S1. Details of index protein antibodies that have been evaluated for IP, related to Figure 1
Genes (22): ANKRD11, SCN2A, CHD2, POGZ, SHANK3, GIGYF1, DEAF1, ANK2, KMT5B, CHD8, TLK2, MED13L, GRIN2B, SYNGAP1, DYRK1A, KDM6B, DSCAM, FOXP1, ARID1B, PTEN, ADNP, SLC6A1

Column: mmc10.xlsx-Table_S9-Unnamed_1; mmc6.xlsx-Forward_IPs-Bait; mmc4.xlsx-Interactor_Lists-Index_protein; mmc4.xlsx-Interaction_Annotations-Index_protein; mmc9.xlsx-PPI_networks-Dataset
Caption: network was significant in the conditional analysis (p = 1.1 × 10−5; Figure 7A; **Table S9**)  Table S9. Rare variant and pLI score enrichment of the PPI networks, related to Figure 7
Genes (13): PTEN, CTNNB1, MED13L, CHD8, ANK2, ADNP, GIGYF1, SYNGAP1, ARID1B, TLK2, SHANK3, SCN2A, DYRK1A

Column: mmc6.xlsx-Summary-Unnamed_1
Caption: (i.e., interacting with multiple index proteins) interactors in independent IPs by immunoblotting (Figures S4B–S4D; **Table S5**)  Table S5. Summary of interactions tested in forward or reverse IP-WB validation experiments, related to Figure 2
Genes (54): SCN9A, FMR1, ELAVL2, MED4, DPYSL2, SPTBN1, DYNC1H1, LDB1, ISL1, CTNNA2, BORCS5, IGF2BP1, MAP1A, BLOC1S2, IGSF3, ERC1, SATB1, ELAVL3, LRRC8D, HNRNPA2B1, DCAF7, EIF3G, MAP1B, ATXN2L, AKAP8L, CNTNAP1, CACNA2D1, TARDBP, CALM2, C3, ARID1A, ADD1, CBX3, S100A8, TRIP12, L1CAM, DLST, SMARCC2, MED14, ACTB, CDH11, CHD4, IGF2BP2, FAM53C, ZMYND8, IGF2BP3, SMARCB1, ADD3, MED1, GAP43, SMARCC1, PHB2, RAB11A, SCN3A

Column: mmc6.xlsx-Forward_IPs-Interactor
Genes (40): ARID1A, AKAP8L, SMARCC2, FAM53C, ELAVL2, DCAF7, LDB1, SPTBN1, BORCS5, MED14, C3, IGF2BP1, IGF2BP2, MED1, SCN3A, GAP43, SCN9A, IGSF3, CNTNAP1, S100A8, IGF2BP3, SMARCB1, ADD1, L1CAM, TARDBP, CHD4, ADD3, ELAVL3, DYNC1H1, CBX3, DLST, CTNNA2, SMARCC1, RAB11A, CDH11, LRRC8D, PHB2, ISL1, MED4, MAP1B

Column: mmc6.xlsx-Reverse_IPs-Bait
Genes (13): DCAF7, SMARCC2, TRIP12, ELAVL2, IGF2BP2, SATB1, DYNC1H1, IGF2BP1, ELAVL3, LDB1, EIF3G, IGF2BP3, ZMYND8

Column: mmc6.xlsx-Reverse_IPs-Interactor
Genes (8): TLK2, GIGYF1, SCN2A, ANK2, SHANK3, ARID1B, SYNGAP1, DYRK1A

Column: mmc4.xlsx-Interactor_Frequency-Interactor; mmc4.xlsx-Interaction_Annotations-Interactor
Caption: as significant interactors of the index protein; other detected proteins were defined as non-interactors (**Table S3**)  Table S3. Summary of interactors and non-interactors in individual IP-MS datasets and consolidated PPI networks, related to Figure 2
Genes (1001): ARHGEF12, RPS16, PDCD6IP, YWHAB, CPSF1, PDHB, B2M, ATF7IP, KCTD19, JAK3, DDX1, TLK1, CBX3, SYNE1, SACS, IARS1, ITGB1, SESN3, PTPN14, DBN1, IRF2, DIAPH2, LAS1L, CHMP1A, RANBP2, PRAF2, PAFAH1B2, STAC3, BLOC1S2, ILF2, MED8, HSP90AA1, GPRASP2, HNRNPK, RPS2, PRKAR1A, XRN2, PRRC2C, HSPA12A, MRPL41, PPP1CA, TUBB2A, RPS12, MYO5A, MLF2, RBMS1, RPL36, PPP3CC, ARG1, ELMO1, SRSF10, POU4F2, SLC25A4, DCAF7, TOP2B, RPS14, DHX9, PAICS, CNOT1, VASH1, TAC1, SMARCA4, MRPL46, RTP1, PGM3, PTGES3, MCU, GABBR1, RPL7A, STRBP, ATAD3A, NSG1, SMARCC2, EIF4A3, TSC2, SKIC8, IFNL2, ATXN2L, GBP7, HEXIM1, TWNK, CTNNA1, MED20, JUP, RAB6A, CTNNA2, YTHDF2, INA, ANAPC1, PHB1, AP3B2, RABL6, HLA-C, AKR1B1, HNRNPR, IGF2BP3, SLC25A5, RBMX, EIF3E, TFE3, NPM1, NRK, GNB1, SPATA19, SCN9A, CPA4, HNRNPUL2, AP2A1, LGI2, SRPK2, HNRNPL, MPRIP, CHD1, ISL2, MSI1, FMR1, CPEB2, UBAP2L, CERKL, UMPS, DAB2IP, PDGFD, BRD1, HRAS, ATP1A3, VTA1, IMMT, RPA1, RPS3A, SF3A1, SF3B1, WDR18, PCDH12, TRIM2, MECP2, CYP27A1, RPL3, L1CAM, RPL5, SPECC1L, ANAPC4, POLDIP3, XRCC5, TERF2IP, TCP1, NONO, EIF3C, GDI1, RPL34, MTNAP1, LEO1, DDX5, CDC42BPA, SYT1, ACTG1, GABARAPL2, MSANTD4, CLIP1, RPL19, MED4, MAP2K1, KARS1, SOAT1, PRPH, HIP1R, SLC25A22, MASTL, NLGN1, PCBP1, DYRK2, ENAH, VPS28, EIF3M, FAM53C, H1-4, ISL1, H2AC7, RBM14, MED17, C3, SARM1, ATP2B1, LIG3, INCENP, UNK, MIA3, PSD2, SNAP25, SRSF12, CPEB4, PPP1R12A, TRIM21, SFPQ, ANKEF1, VPS25, ATN1, ONECUT3, COL1A1, TEX10, CELSR1, CORO2B, RPL14, NCBP2, AP3B1, DUT, NAV3, PTBP2, PCLO, ACTL6A, PLXNA4, KRT5, DPF3, DCX, VAC14, ROS1, GNAI2, RAB1A, TMEM132A, ZCCHC3, MAP1LC3A, GET4, GNAI1, TSC1, CRNKL1, AAK1, ACOT7, TMEM176B, MRPL47, CHMP2B, DLD, SAFB2, HNRNPA2B1, FMNL2, THRAP3, ACTA1, BDNF, PABPC4, ITM2C, CLIP2, EIF3I, FYTTD1, NAP1L1, ARPC2, CBLL1, ZMYM3, TFG, AP2B1, GAP43, CACNA2D1, ARF1, GNAO1, RALY, VWF, MED14, RFTN1, TBC1D10C, ITSN2, LRPPRC, RBM45, HSD17B10, BCLAF1, RNF169, PTPRS, PHB2, CHMP4A, PPIH, CDH9, YBX1, RPL36AL, MFAP4, KXD1, PACS1, LSAMP, RPL24, ACSL1, SENP3, TXNRD1, CHMP4B, MED22, P2RX3, ATP5PD, ARID1A, HBA1, BORCS6, BAIAP2, ZFHX3, BTBD10, BORCS8, STAU2, PSD3, MYH10, RPLP1, WDR13, COQ6, SPTBN2, SALL3, MTDH, UPF1, PELP1, RIMS4, PRDX1, P4HA2, PF4V1, RYR1, PLEKHA5, HUWE1, NUFIP2, KGD4, SNAP91, RPL26, GOLPH3, PRCC, MBD3, IQSEC1, TUBB, SKP1, MAP7D1, SSBP3, YLPM1, ENO1, ZW10, PKD1, ACIN1, SORL1, H2AJ, RPSA, CLTB, FAT4, KHDRBS1, HNRNPA0, ANAPC5, CHERP, CAT, CCT5, RTN4RL2, CACNA1H, VIRMA, POM121, HS6ST1, TANC2, EIF3L, DYNC1LI2, PTBP3, INTS6, RPL13, RAB3C, LZTS1, PTBP1, RPL6, PRKCG, GANAB, PSMD12, MCCC1, PRKACB, SMARCA2, PCDHGB4, DDX17, DHX15, SRPX, NEK10, CDH4, VIM, CHMP3, CLTA, TRA2B, RPL39, LCP2, HNRNPH1, UST, RBBP4, PMEL, ZNF730, REPS1, SAFB, SRSF7, BCKDHA, PCCB, ACTBL2, DYNC1I2, PML, ATP5F1C, ATP1B1, CHMP5, ARL6IP4, WASHC5, SCLT1, MACF1, ATP6V1F, ATP6V1B1, LMLN, RTRAF, TFCP2, ARF6, IGLL5, ADD1, CLASP2, GTF2F2, ATP6V1D, MAP1S, AP2M1, WDR43, BCL7C, HYOU1, HNRNPU, ZNF207, PDHA1, BORCS7, EEF2, AKAP8, PPFIA2, RPLP0, RAB2B, MRPS18B, DENND1A, YWHAZ, TEX13D, EIF3F, ADD2, ACTB, CDC23, HNRNPF, AGTR1, HSP90AB1, PCSK2, RBM12B, BDP1, U2SURP, ELAVL1, NEIL3, MED1, USP5, NGFR, MMAA, NOL9, ADAM12, HNRNPD, DHX30, HSPA8, HNRNPM, YWHAQ, FHOD1, RAB3GAP1, KCNQ2, NES, STOM, BUB3, EIF3B, RPLP2, TRIM28, LRRC8D, NSUN2, H2BC3, YWHAE, ERC2, SEC31A, EIF4A1, RPUSD3, DCAF10, RPL35A, NEURL4, S100A9, RPL18A, WASHC2A, CYFIP2, IGSF3, TRIM3, CNOT7, CLASP1, GNG2, DYNLL1, FNTA, SMARCB1, ELF2, SFN, UBL4A, HNRNPA3, CMAS, LDB1, TUBB4B, UBA52, LDHB, PRKRA, UNC5C, SUGP2, RAB11A, MKRN1, PCBP2, SEC16A, ALDH7A1, NECAP1, ANKRD34B, DNAH3, RABGAP1, EMD, ARF4, DLST, WDR37, EHD2, TUBB4A, SMARCE1, DYNC1I1, EML4, ASF1A, GNAS, MCCC2, TARDBP, CYLD, MAP1B, MVP, RPS4X, RARG, RBM5, STON2, H2AC18, DYNC1LI1, DOCK10, BANF1, ABCC8, CRMP1, RNASET2, MINAR1, RBM15, RTCA, H4C1, PHF6, GNAI3, ANAPC2, ERC1, CHD4, PAFAH1B3, EIF3K, GPHN, RAB5C, RPL10A, BLOC1S1, USP42, CTR9, NRP1, RBM4, C1GALT1, NUDT16L1, SOS2, DPYSL4, KIF5C, CHMP2A, RHOJ, CPE, DPYSL2, GNAQ, CADM2, MAP1LC3B, DPYSL5, MGAT2, LSM12, FXR1, DAPK1, MAP1A, S100A8, PAFAH1B1, ZNF638, ONECUT2, PDE4D, SCAP, COPB2, SRP14, EPRS1, KPNA1, MAP3K7, AP3M1, KIRREL3, CRABP1, ATP6V1A, SLC25A6, MAP4, SNAPIN, ZNF281, ATP11C, MYEF2, RUVBL2, ANK2, KRT10, TUFM, MACO1, HNRNPDL, ZNF292, EIF3H, TAF1L, PDZD2, OGDH, FXR2, SAMM50, SMARCD3, PNMA2, CAPRIN1, CLINT1, ZMYND8, MARK1, FTH1, GRIP1, RPL30, CALM2, PUM1, DPF1, RPS8, PFN1, TBC1D2B, KLC1, MAP2, SF3B3, RRBP1, TP53I11, RPL13A, GRWD1, ACTL6B, KMT2D, USP47, DLG3, CDC73, SCRN1, CAMKV, PRPF8, H3-3B, IKZF2, MSI2, CENPV, CCDC124, HNRNPAB, GLCCI1, TRIM71, HOMER2, ATP6V1E1, EPS15L1, ATP10A, ZBTB10, SRGAP3, APC, HNRNPLL, CHTOP, UTY, MCEE, SEC13, NDEL1, SSBP1, EIF3G, OGT, RPS15, PABPC1, STRAP, PRKAR2A, SERPINE2, SYT11, SPATA2, MAPRE2, ACVR1B, CDH3, AGAP3, AGAP1, DDX6, CDH7, RAB39B, ZC2HC1A, SLC25A13, LAMA2, IRGQ, KIF11, EPHA5, RUNDC3A, HIP1, SLC25A1, NEFL, RAB39A, DNAJC16, PPP1R3F, CHCHD3, RPS9, RNPS1, PDHX, DPY30, PPIA, SRSF1, AKAP1, RSPH9, PGAM5, CNTNAP1, RPS27, TERF2, DPM1, KIF21A, SCN3A, NCKAP1, CHURC1-FNTB, RBMXL1, EBF1, PHGDH, RAB6B, YWHAH, PLCB1, SERPINB12, MRM1, CAMSAP2, CKAP5, DDX24, EIF4G1, RELCH, RAPGEF4, PSPC1, PIP4P1, CAPZA1, PDE5A, FGF13, HSD17B12, HNRNPUL1, NTRK2, UCK2, FLOT1, AP2A2, BCAS2, FUS, SF3B2, EDC4, FAM171A1, PABPC3, HSPA1A, MTMR3, WDR47, MYO1B, DDX3Y, ZNF536, IGF2BP1, CTNND2, U2AF2, KIDINS220, DMRTB1, SCAPER, TFAM, TBL1XR1, CAMSAP1, ELAVL4, ZFR, KRT2, ZNF326, HP1BP3, NUDT6, KRT9, TUBA1A, PARP1, NOP58, NEDD4L, PAK2, RPL12, LEMD2, SMARCD1, ALS2, PKHD1L1, CDC27, ZC3HAV1, GYS1, RPL4, HMBOX1, SATB1, SRSF6, CAMSAP3, BASP1, TRAPPC8, ATP6V1B2, CASZ1, KDM1A, PRRC2B, ANAPC7, EPN1, H2BC14, CKAP4, CDC26, SEC23A, SYNCRIP, PTDSS1, MRPL11, EIF4A2, RC3H2, CLTC, CCT7, PWP1, PLK1, BORCS5, USP10, CSNK1E, SRSF9, ARHGEF2, CFL1, AP2S1, DYNC1H1, TP53BP1, PCSK1N, SPTAN1, HNRNPH2, XRCC6, RAB5B, FABP5, DBT, HERC2, PLD3, MED28, HNRNPH3, CPD, EIF4E, SPTBN1, TRIP12, DDX3X, VGF, PTPN1, TAB2, ADAR, USP7, SYNRG, CEP170, TFB2M, HSPA5, THOC2, KIF21B, ASH2L, MPG, RIMS2, MED27, SRSF3, DPYSL3, VPS4A, GYG1, MTSS2, TSG101, DNHD1, HDAC2, RPS18, VAPA, DNAJB1, APC2, TRA2A, AARSD1, VCL, LACTB, CERT1, XIRP2, PNN, PIK3C2A, VDAC2, OR51A2, COPA, SETDB1, FAM117B, MARK3, MED31, LRFN5, EPB41L3, VPS18, ILF3, ISLR2, RPA3, MYL6, NEFM, MTCL3, RUFY3, CCNC, AGO2, SERBP1, FAM177A1, TRAP1, TSLIG3A, NHS, FSCN1, YTHDC1, MYO9A, PCSK1, C5orf63, CTBP1, RHOB, CC2D1A, ERH, NUCLEOLIN, MAZ, XRCC1, LGALS3BP, DNAJA1, C9, CDH6, DHX36, NLRP3, CYTH3, CMTR1, CKB, PRRC2A, MAP6, AKAP8L, CSNK2B, CNTN1, LARP1, RFC1, ZNF318, LONP2, XPR1, CHMP1B, CDH2, UPRT, RPL7, PCCA, KHDRBS3, KIF2A, TBCB, EIF3A, TMEFF1, WRAP73, SEC24C, NAV1, SH3GLB1, DPF2, IGF2BP2, SREBF2, CELF6, ATF2, ARL8A, KHDRBS2, RAB10, STAU1, KCTD12, YWHAG, TRIM46, OSBPL5, SETD2, DYNLL2, G3BP2, TMEM245, LDHA, CDH10, ADCY10, RPL18, SS18L1, SUN2, COX20, SLC25A3, IFI16, DCP1A, SLTM, MATR3, EIF3D, CSNK2A1, EPHA4, SSBP2, RAC1, MAN1B1, TMPO, SAP18, TRAF3, MGST3, SLAMF6, HNRNPA1, SRCIN1, MBTD1, CDH11, WDR6, RTCB, NSDHL, RPL28, PPFIBP1, DLAT, SMARCC1, SNX9, PAF1, HNRNPC, ATP11A, BCL2L2, GAK, ACTG2, CDC16, KCNB2, MYH9, ELAVL3, SHTN1, CIRBP, FLOT2, RPL8, PRICKLE2, BAG6, MRPL2, NCBP1, MOCS2, BSCL2, FCGBP, MARK2, RNF214, EEF1A1, RPL15, NUP153, NCOA5, APLP2, PCDHGB6, ELAVL2, RPL27, RALBP1, PLXDC2, AKAP12, ADD3, RAB2A, ATP6V0A1

Column: mmc3.xlsx-DYRK1A_Broad-gene
Caption: spectrometry (IP-MS) in iNs at week 4 of differentiation (Figures 2A, 2B, and S2; **Table S2**)  Table S2. IP-MS datasets analyzed in this study, related to Figure 2
Genes (1759): ANAPC4, ZFHX3, ATP1B1, TSC1, UTP14A, KRT9, TRAF3, INTS13, EVPL, MARCKS, SHBG, SF3B6, KAT8, CMAS, TECR, TXNDC2, SDHAF2, GRN, YLPM1, AP3S1, SEC31A, ABCA7, NOL4, S100A7, ANAPC2, MAP3K4, GOLPH3, FMNL2, HSPA12A, MAP2, IGF2BP3, FCN2, PILRA, TRIM11, RPL30, SERPINB4, DHX36, P4HA2, HNRNPU, GPATCH1, RAI14, UCHL1, PIP4P1, AKAP12, PSMD14, TAF1L, PCSK1N, U2SURP, SRSF12, ABCA12, REPS1, FAM120B, GET4, MARK3, KLK9, AP3M1, UBP1, INTS2, TCP1, ATP6V1D, TGFBI, RPL17, DCLK1, NDUFS7, EIF1AX, ZNF615, MRPS18B, MYO5A, AASDH, STON2, ACTL6B, PML, NOX1, MRPL33, HNRNPF, HSPA1A, G6PC1, SOS1, DPM1, PSMD3, FABP5, LZTS1, RPL6, CAMK2D, PRPF38A, FMR1, CHD1, CORO2B, RIN2, RAB39B, GNAI2, ATP6V1B2, RBBP5, DHX33, RP1, SRSF9, ZNF638, LY96, RPL36A, DNAJA2, GAPDHS, MYCBP2, FRMD7, ORC2, HERC2, GNB2, SRPK2, PDIA3, ATP11A, C9, GRSF1, HECTD4, SAFB, SF3B5, DOCK3, LIFR, PPIH, ALDH18A1, LSM4, TUSC3, SEMA4F, RAD51AP2, GPRIN1, EPN1, BIN1, PCSK1, TMEM132A, RPS14, CABLES1, RPS23, USB1, ADCK1, PSMD6, ITGB1, ZBTB45, HMGB1, WRAP73, NIT2, NHSL2, RPS11, EEF2, TTN, ACTR1A, USP12, IDH1, RASAL2, SERPINB12, DYNC2I1, PHB2, XRCC6, APMAP, CNOT1, SLC25A3, PRKAR2A, ANKRD26, ANO2, KHNYN, ADCY10, EFTUD2, MLF2, EIF4E, KLHDC10, CCT6A, KRT19, APP, RUVBL2, ZNF281, TMEM214, UBTF, IGF2BP2, MAP7, ARL6IP4, PWP1, CBX5, CADM2, TBR1, SYNCRIP, COPA, WBP11, RGS10, MRPS12, GAP43, NCOA6, MRPL41, RPL26, PPP6R2, TUBGCP2, ZNF430, PSMD12, RPS24, SREK1, PDCD6IP, TRPC5, ZNF470, VPS33B, UBE2E3, SNRPB, GNL3, CIRSR, FRMD4A, RPL32, DHCR7, PREX2, VAC14, CDC16, ZNF536, FRG1, ELAVL3, SLC9C1, MAP1A, NOP58, MRM1, UTY, PPIA, TRMT5, RPS3, FNTA, C5AR1, ABCA3, PDZD11, TLR7, FBLL1, CLASP2, KIF5C, ARF6, CLTB, RALY, OXSR1, SHISA6, C1GALT1, NID1, HMBOX1, VPS28, SDCBP, XRCC5, CHERP, DSC1, PPIB, RTCB, KCNH6, ATP6V0A1, TATDN1, WDR47, PLIN2, CELF2, TSC2, RAB6B, CDON, PRPF4, H1-3, SLC25A1, IDH2, CNOT12, PKM, BAG6, MTCL2, PLK1, ALS2CL, ZNF12, KRT1, CPEB4, SETX, NPLOC4, GANAB, KIF21A, CCDC171, GTPBP4, RAB32, SAP18, DHX40, DDX39B, DSCAM, ISL1, KRT6B, EPB41L3, PSPC1, MT-ND1, USP5, AURKAIP1, ACOT9, AP2B1, PDE4DIP, RPA1, HSPA9, CELSR1, H1-5, TUFM, MYL12A, VWF, ZC3HAV1, MDK, PTPRB, ATF2, H2AC4, DPY30, KPRP, VPS37A, ZNF729, UBR4, SRRT, MTCL3, USP10, NXPE2, PLD3, DNAAF4, PPP1R10, RAE1, HNRNPH2, NCAPG2, GABRB2, H2AZ1, TVP23C, RAB5B, ZBTB40, RPL37A, DICER1, KRT77, EBF3, RPL10A, SMU1, SNW1, RAB11B, UNC93B1, MTCH2, SH3GL3, PFN1, SCIN, VPS25, OGT, PTBP1, SLC1A7, VEZF1, HSPB1, UPF1, CHST15, PLEKHH2, TRIM21, MAPRE2, DDX23, P2RX3, UBAP1L, RPL36, PICALM, HSD11B1L, FTSJ3, SERBP1, HSD17B10, CCN2, CASS4, SAFB2, BTBD17, PMEL, TRANK1, KGD4, RPL35A, NPC1, WTAP, PRPF3, SREBF2, ZCCHC8, FARP1, NLGN1, ZFP91, GABARAPL2, CENPV, TEX10, TOP3B, KIF21B, FMO2, VDAC1, CNTNAP1, RPL31, LOXHD1, JUP, CSNK1G1, MEX3A, DECR1, RPS16, EXD2, PCDHB8, IMMT, SQSTM1, ZNF292, PLEC, S100A8, HSPH1, DGKA, MEGF8, MRPL14, FLNA, ATP1A3, ABCF1, GPI, VPS18, FHOD3, ZNF287, CHTOP, DHX9, LRRK2, USP24, RTRAF, CANX, CDH2, VANGL2, MLH3, GMEB2, KIF2A, AP2A2, SLCO2A1, APLP2, RPS18, RPA3, PKD1, GLCCI1, RPL15, PGK1, PRDM16, SORCS2, SRP14, ATG4D, ELAVL4, CFL1, RPL5, LRRC30, PREX1, SLC12A7, TXNDC5, RPL22, GRPEL1, MMP16, NCDN, HNRNPA0, ITSN2, CEP164, EDC4, COQ6, MICAL2, SARM1, AGO2, CALR, ACVR1B, PDE6C, DDX3X, SRCIN1, SMARCC2, EPS8L3, PRRC2B, SART1, RPL8, MYH3, UMPS, TULP4, NRP1, MTA1, NCAM1, HSPA8, ATP5F1D, TGM6, SLAMF6, DDX24, SBSN, EIF2AK2, PPIL1, THOC7, RPS2, NCBP1, SNRPE, STK10, GRAMD1A, LNPEP, DSP, KPNA1, ZNF593, RAP1GDS1, PUM1, VDAC2, OTUB1, LMLN, SCN9A, ATP5F1C, RUBCN, PCMT1, SF3B2, LGI2, DCD, GNB1, POLDIP3, PRPH, LY6L, CTSD, EIF5A, CCDC158, VAT1, IFT81, ANK2, ARGLU1, ILF3, CBLL1, KRT17, FAM133B, SNRNP40, RTN4, SPG11, LANCL2, RAB3C, YWHAQ, SPTBN1, CDC25A, CDC5L, SRSF10, ELOC, CORO7, MPRIP, FYN, HP1BP3, MYH15, RAB7A, RPS5, HNRNPA3, ZNF318, CHD7, ASCL1, DCX, H1-10, RBM17, ATAT1, DSTN, RSF1, CREBRF, THSD1, HBD, KHDC4, H2AC7, EPB41L1, INTS6, CLIP2, NAT10, NEFM, TDRD9, IARS1, LUC7L2, BUB1, TRIM71, BACC1, CYB5B, ACAP3, AP2A1, HUWE1, SCGN, RPS3A, SSX2IP, COL19A1, UTP11, RPL13A, FEN1, USP7, NDUFA9, PGBD4, NFKB1, ADAM10, RNF169, YTHDF2, DCP1A, RAB39A, MVB12B, FARSA, CFAP57, EFCAB13, RPS19, MMUT, NHS, NOM1, SYT11, SPTBN5, NCBP2, FHAD1, DYRK2, GPX1, AARS1, NMUR1, DYNC2H1, RACK1, EPHB2, ANAPC10, FAM53C, TFB2M, PFKM, PHB1, LYZ, BDP1, SRSF1, PPP2CA, ANK3, USP31, VCP, ISLR2, CASP3, ZBTB7A, TET1, KRT73, TRIM46, KHDRBS2, MXRA5, GYS1, DGKE, NECAP1, SLC38A12, CPEB2, LSM2, TUBB3, RHOJ, RFX3, DHX30, MGST3, SOS2, MAP1S, DDX11, CACHD1, TRPC4, VAMP2, DDX1, TOP2B, LACTB, ATP11C, DNAH5, CGN, CC2D1A, PHF20, ARL8A, SETD2, ISL2, RUVBL1, CAPN5, PUM2, CHMP4B, FLOT1, STRAP, HSP90AA1, GNAI1, ATP5PO, MROH8, LLPH, RTN1, NAV1, SRRM1, LAMB1, SATB1, AGBL3, KRT13, SFSWAP, STRA6, MAP6, ERBB4, LSM14A, SUCLG1, GRIN1, DNAJA1, PKD1L1, RPS4Y1, EIF2S1, ARF4, MACROH2A1, IQSEC1, JRKL, TARS3, PRDX2, RB1, NEDD4L, PRKRA, TMEM200A, CDK20, RPL23A, LARS1, GRB7, GLT8D1, KRT16, CERKL, STAT6, ZNF512, NLRP5, OSBPL5, TUBB4A, INTS5, LYSMD1, FAM177A1, PFN2, CTNND2, USP6NL, RUSC1, RCN2, ELOB, SF3B3, SOAT2, DDX6, ATP5PF, ZNF329, TWNK, ATAD3B, TMEM35A, PIP4K2B, HNRNPLL, RET, SYT2, BLM, ALYREF, NES, GDI1, RPS26, ALDH9A1, EIF4A1, L1CAM, ELAVL2, SMNDC1, TSLIG3A, ZMYND8, NLRP9, FN3K, INA, MRPL27, SSBP1, LEMD2, ARHGEF1, SFXN3, SNRPD1, CNOT7, TFEC, PPFIA2, PRKAR1A, PDIA4, VGF, CEP170, TP63, ACSL1, SALL2, CEBPZ, LAMA4, MYH10, NEFH, KRT222, DYNC1I2, KRT14, PABPC4, ETV6, DPYSL3, HNRNPUL1, LRRC8D, LRBA, PAK2, TNFRSF10B, PPP2R2A, YWHAH, RPL9, CCDC124, ELF2, PDE4D, WDR45B, DHX15, KRT6A, DOCK7, NSF, HNRNPAB, MTREX, PIN1, DSG1, CWC25, CPD, ALB, DNHD1, USP34, STRBP, PRAF2, DYNLL2, FKBP4, FAR1, FYCO1, PPIG, ATP5ME, DDX56, RBM4, USP39, NLRP3, VAPA, EPHA4, LRGUK, EIF5, SLC25A43, SYT7, EDIL3, SF3A2, WDR1, DBN1, CUL4B, SACS, RPL13, PPP1R3F, GNAS, TMEM131, CD274, DAB2IP, CCT2, ARF1, SERPINB3, SRPX, TRIM3, GBP7, XRN2, CKAP5, NEB, DYNC1H1, UBAP2L, GDAP1L1, SLC7A2, ATP13A1, IGSF11, CCT3, MATR3, HMGCS1, ZNF98, CLINT1, H2BC3, NRK, MAP7D1, NTRK2, SCAP, PIWIL4, AHDC1, PCDH15, KDR, HDAC2, S100A9, MYO1A, LGALS7, NOP56, SNAP91, BCLAF1, AGPAT1, RPL10, RPL3, JAK3, RPA2, KRT10, EPB41L5, PLEKHO1, TUBA1B, FXR2, PTBP3, PRKACA, MAP1LC3B, XPR1, NKAPD1, NSUN5, ZNF385D, RPS27A, SNRPA1, ATP9A, PRDX1, LTV1, H1-0, TAC1, AKAP8, C5orf63, MDH2, PTPRS, THRAP3, PRDX5, CAMSAP3, GRK5, AKAP9, ZC2HC1A, CTBP1, CAPZA1, RBM39, SNRNP200, LSM12, EEF1G, SKP1, HOXD4, SLIT1, PRPF40A, NUP210L, PEG10, CSDE1, HPX, MECP2, YTHDC1, EPHB6, CASC3, RPS6, SORL1, H4C1, RPS7, CPSF4, SYTL5, ARHGEF11, GAK, BUD31, HNRNPA2B1, HIP1, SPATA31D3, GNAQ, MON2, SLC25A12, SLC25A5, MRPL57, RBMS1, NAV2, HSP90AB1, PAK5, HSPD1, TIMELESS, LDB1, NTNG1, MAN1B1, TRA2A, NPM1, BRD1, MBP, DST, CDKN2B, TRMT10C, RBM14, COL6A1, OSBPL8, ONECUT2, APTX, DNAH8, PIP4K2A, RNASEL, CATSPER2, SLTM, PRKCG, ACOT7, RPS9, SMURF2, PDCD11, MRPS11, UBL4A, MFAP1, ZNF862, GSK3B, ZNF706, NPNT, CLASP1, C12orf57, ACTA1, ASXL2, CPB1, PRMT9, PGAM5, WDR5, ZCCHC17, TTLL5, ACTR2, ZSCAN5A, CNOT3, INS, IL18R1, PTN, HMGA1, MRPL15, MRPL16, TBL1XR1, CHD4, ZNF891, AZGP1, CCDC177, SYNE1, CHMP3, FAU, KCTD12, SF3B4, KRIT1, CRABP1, CCDC178, TFCP2, UBL5, RBM12B, HMGN4, CHCHD3, RGN, MVP, RPS8, TSG101, G3BP1, FRMPD3, ARG1, ACSL4, DCP2, CASZ1, SYT4, TCOF1, ZNF268, PRMT5, EGFL8, PRPF31, RPS27, AGAP3, MYO9B, FNBP4, PDZD2, IL20, PCSK2, RPS4X, DENND1A, SRP9, TPM3, SRSF3, ANAPC1, PARP1, SRPK1, MYCBPAP, CNN3, PABPC1, C11orf98, NCOA5, DDX17, ELOF1, HPD, KHDRBS3, CASP14, SF3B1, THYN1, HNRNPH1, IGFBP5, RAB6A, SNRPB2, AARSD1, CPE, CTNND1, ADD1, LARP1, RRP12, AGK, GAPDH, BCAS2, RAB11FIP2, COL15A1, VASH1, PCDHGB6, COX6C, ACIN1, TNIK, DHX35, PRKACB, RPS28, CAMKV, DARS1, RBBP6, SYT1, KHDRBS1, PDE4A, NACA, ADGRA2, SLC25A19, SPTAN1, SRRM2, PDE5A, KALRN, GRK6, GK5, PRRC2C, OXNAD1, SLC25A32, HNRNPL, SCRN1, GPRASP2, IL37, MYL6, LDHB, MAZ, ZNF148, KRT8, PTPN1, TARDBP, RBBP4, HNRNPK, PRKAR2B, ATP10A, DIO2, VIM, MDN1, TAGLN3, MRPL22, HNRNPC, CKB, NUDT6, RPS29, SRGAP3, AP2M1, UQCRQ, ADARB1, MACF1, ISY1, ELAVL1, ERH, IQCJ-SCHIP1, SPON1, PTBP2, RBFA, ATXN2, SYTL1, TMOD2, DNAJC19, CDSN, MBTD1, RAB10, EHD1, PIK3C2A, MRPL47, ST8SIA1, THOC6, MAP4K4, NEK8, ADAM12, CRNKL1, HS6ST1, FAM171A2, YWHAB, DES, EIF4A3, HIPK2, DDX41, RRP1B, SMG7, COTL1, RPS15, RHOT1, TRIM2, RSBN1L, CKAP4, ADD2, FXR1, MBD3, TRAPPC8, NT5DC3, H2BC15, ZNF695, CHMP4A, ISCU, SCLT1, AGL, WDR6, ASTN2, DOCK6, MYH9, EHD2, CMTR1, SLC12A6, EIF2S3, ZCCHC3, DIAPH2, TBC1D10B, PPP4R3B, CHMP1B, CAMSAP1, HNRNPA1, RPL14, DNAH3, TFAM, ANKRD34B, CRMP1, NOVA2, BCLAF3, SPAST, NOL12, HLA-A, PPP3CC, AKR1B1, ECPAS, FGL2, DGKI, SSB, DNAJB6, SPECC1L, PHLPP2, RPL29, CHSY1, GSDMC, THOC5, NDUFA6, RPL21, PHGDH, RBM42, SERTAD1, WDR77, SPTBN2, RBMX, CLTA, ITM2C, RIPK1, RUFY3, SIRPB1, CDC27, TUT4, DNAJC7, MSANTD4, EIF2S2, ENO1, SRSF7, SRSF11, ATP5F1A, SHOC2, MRPL11, STT3B, TAF8, FAM186A, C1orf35, KLHL32, ACAT2, RBM22, AP1M1, KNTC1, NUDT16L1, GOLGA3, TAB1, PPP2R1A, PHKA2, METTL17, GRB2, TLE4, SERPINE2, IRF2, SNRPD3, TBC1D2B, MRPL46, NHSL1, DYNLL1, EQTN, KIF11, PMS1, NUMBL, CORO1C, SNRPD2, RPRD1A, FASN, EEF1D, PRSS3, IKZF2, RAB19, RPS25, NFASC, FAM117B, FHOD1, MARK2, DCAF7, CSNK1E, TFE3, CCT7, KMT2D, SEC13, KRT5, HSP90B1, STAU2, SLC25A22, HNRNPM, ELMO1, RPL19, STMN2, DNAAF10, KLHDC8A, FLG2, RALA, FER1L6, DNAJC16, MAP1B, RBFOX2, MINAR1, CIRBP, UQCRC2, FSCN1, MRPL23, POMK, CNKSR2, GGT1, CCT8, KLRC4, SLIRP, FLOT2, HACD3, NET1, MSI2, CELF6, SYNM, PTGES3, KCTD19, RPS13, F5, CRIP2, PPP1CB, EIF3G, NUCLEOLIN, CEP20, EMD, PRPF6, SLC25A13, PCBP2, SDR9C7, B2M, SFRP1, ZNF468, VWA8, ATP6V1E2, RPL27, NEK10, ABAT, PURA, ACAT1, GNAO1, RPL12, RBMXL1, MAP4, BASP1, GASK1B, PES1, SLX9, NF2, RASGRP1, CHMP1A, RYR1, SHROOM3, TMA16, TUBB2A, MCEE, MYO1D, MAP2K1, HSPA4, CFAP65, FYTTD1, EPHA5, TAF15, RUNDC3A, SYT5, ARPC2, NUFIP2, PHF6, YWHAG, FAM171A1, ZNF549, UNC119, RAN, ANXA6, RPS10, SELENOS, NAP1L1, RIN3, NCBP3, RP9, CLMP, STAU1, SF3A1, PSIP1, HADHA, POLA2, PRKDC, ZNF263, BCL2L2, DCBLD2, ABCA4, PHF5A, ERC1, RAB3GAP2, ADAR, WNT11, RPS15A, RYR3, RPS17, TAF2, FAT3, WDR83, CCNE2, CTNNA2, ATP5PD, PRICKLE2, NKAP, DUOX1, ONECUT3, LCMT1, CTSA, LRRC15, TRA2B, EPRS1, C8orf76, TUBB, HELB, CTNNBL1, DLD, CST9L, MRPS7, EDC3, TBCB, C2CD2L, RC3H2, PRP4K, PIP, EHBP1, PLEKHA5, TMEFF1, SLC25A4, RNASET2, ATXN2L, RBM25, RPL27A, CLCF1, DCTN2, LSM6, CRY1, GCN1, DMXL1, ACTG1, SPZ1, ANKRD17, RALBP1, CCT4, SPDYA, NAPSA, LRRC59, PTRH1, YWHAE, GFM2, RHOB, RPLP2, FCF1, H2AX, RBM15, CHMP5, NSG1, RPL7, ANAPC5, PYGB, OTOGL, SIPA1L2, NARS2, MORC2, IFI16, PRPF19, NGFR, ZNF385A, GAL3ST1, DLX6, INTS8, RPL34, GYG1, DPYSL2, HNRNPUL2, CHMP2B, LSM8, LACRT, HNRNPR, DPYSL5, ATP6V1A, WDR37, HSPA5, MTFR1L, CAT, RAB2B, KRT2, ATP6V1E1, GUCD1, LAMA2, FBXO16, GNAI3, TJAP1, GNG2, MRPL2, PSD3, USP47, CCDC18, TLX1, EIF4A2, RPS12, SDC3, ANAPC7, DYRK1A, MIDEAS, ARVCF, CHURC1-FNTB, PAFAH1B3, TXN, PCM1, TMEM245, CALM2, C3, INCENP, VAPB, RHOC, RPL23, RPL4, H3-3A, RNGTT, SCCPDH, CYP2F1, NAPB, KIDINS220, TCEA2, ATP5F1B, GSTP1, RBM8A, AP2S1, PTDSS1, SRSF6, PPP1CC, MSI1, THSD7A, ALCAM, APC2, ZW10, CREB1, GNL2, DSTYK, HYDIN, HNRNPDL, SMARCA5, CCT5, LRRC47, THOC2, LIG3, FOXK1, RNPS1, ZNF433, NSUN2, ITPR1, MRPL30, VTA1, MTDH, RPS20, ATP5MG, MPG, TOP1, SF3A3, SLC25A11, ATP2C1, RPSA, DLAT, CACNA1H, HSD17B12, KPLCE, AGTR1, UNC5C, PLXNA4, SECISBP2, CSNK1D, IGLL5, RPL35, DDX5, DDX3Y, DNAH10, FUT7, AGAP1, PKP4, AP3D1, G3BP2, SLMAP, DHCR24, C11orf16, MLC1, RPL28, MYH6, EIF5B, CDC26, CTCF, NONO, FAT4, RAB2A, CAPZA2, MAP1LC3A, SFPQ, IGF2BP1, LCP2, ACVRL1, SAMM50, GDI2, SLC25A6, TRABD2A, ACP1, CMSS1, CNTLN, TEX13D, SLC25A52, RPLP1, CHMP2A, ACLY, PNN, TUBB4B, KHSRP, BANF1, TIGD7, MARK1, NAV3, FLG, IFNL2, RIMS2, MRPS14, ZNF326, RPLP0, RBIS, PYGO1, CAMK2G, EWSR1, ANXA2, ODAD2, RBM45, SSBP3, NEURL4, PPP1CA, PGAM2, TMPO, CEP89, PLCG2, PAK1IP1, PRR3, MYEF2, PCBP1, NSG2, CAPZB, KANSL1L, PRSS1, RPL18A, GTF2F2, GPC2, KIRREL3, GH2, TCERG1, BTBD16, TUBB2B, NEIL3, MRPS27, ACBD3, PCLO, MYO9A, RANBP2, SALL3, ARPC4, IK, NAPA, RPL24, PQBP1, AKAP11, HYOU1, TRIP12, KRT4, IGFN1, LAMC1, CLTC, TIPE1, VPS4A, DCAF10, RPN1, SUGP2, WDFY3, PRRC2A, KIAA2012, WDR75, POU5F2, WDHD1, ASF1A, LRRN2, AP4E1, EPS15L1, ASH2L, SIGLEC7, UBE2QL1, PRPF8, SRBD1, ATP13A5, GRWD1, NCOR2, AAK1, DCP1B, RPL38, TMEFF2, CRACD, CHCHD6, DPYSL4, PUF60, PSMC2, PCDHA8, MTNAP1, ZNF622, TSTD2, RBM10, CAPRIN1, MIA3, PSMC1, ATAD3A, DDX28, MACO1, TNKS2, RIPOR2, TUBA1A, CSNK2A1, CAMSAP2, HSBP1, ZNF22, RPL7A, ITSN1, ZNF839, CCDC144A, BNC2, RPL18, TMEM132D, XIRP2, PLEKHA6, GTSF1, TSR1, LCN1, DMRTB1, SUN2, SCAPER, NUMA1, TPI1, SSTR2, AP3B2, VPS13A, PIWIL3, NMT1, RAB5C, WDR43, TMT1A, SNU13, YBX1, EPB41, SYDE2, RBM15B, NOP16, UGT2B4, XRCC1, MADD, ZNF730, S100A11, FUS, RABL6, UBE3A, AKAP8L, HNRNPD, VPS36, UST, GRIP1, CFHR2, YWHAZ, SLCO1C1, RPL11, ARHGAP20, ENAH, MAGOHB, TANC2, ILF2, RAB1A, CNOT9, SESN3, UBA1, HIP1R, KLF12, NEFL, HNRNPH3, CDC23, SON, LDHA, KRT18, OPA1
